Gene lists read by software from the paper's tables and supplementary files (Rummagene). Names were converted to human gene symbols, whatever the organism studied; row order is not kept.

Genes (11): GPC1, STMN2, TMSB15B, DPYSL3, GRIK3, MARCKSL1, TSPAN2, SFRP2, CXADR, COL4A1, YBX1
Column: GBB-24-e70031-s009.xlsx-ST5-Supplementary_Table_2_Significant_genes_p-adj_0_05_based_on_the_TagSeq_byAge_comparison_considering_rearing_condition_and_song_experience

Genes (9): JADE2, IRAG2, RYR2, FAM13C, RIMS2, NEBL, NKIRAS1, PACSIN2, PPEF1
Column: GBB-24-e70031-s009.xlsx-ST5-Unnamed_1

Genes (12): SOX4, PLP1, MBD3, RUNX1T1, RPL23, RPS4X, RAC3, BCL11A, SPARC, SIN3B, YBX1, RPL22
Column: GBB-24-e70031-s009.xlsx-ST5-Unnamed_2

Genes (21): NAPG, FAM131B, BOK, DGKH, FAM217B, GUCY1B1, RBFOX3, CBX7, CPNE4, MRTFB, PDE2A, STIM2, GRIA2, KCNC2, MAPK6, ROCK2, LINGO2, LZTS3, JADE2, BBX, SH3GL2
Column: GBB-24-e70031-s009.xlsx-ST5-Unnamed_3

Genes (15): YBX1, MGLL, HSPBP1, COL4A2, NKAIN4, UBE2E3, HERC3, ST8SIA6, DDAH1, LRRC72, HMGB3, GLUL, SLC1A4, TMSB15B, DIO2
Column: GBB-24-e70031-s009.xlsx-ST5-Unnamed_4

Genes (20): SHC3, C1QL3, SYT12, CRTC1, TRA2A, TPPP, RIMS2, FMN2, BAG5, PHIP, CBX7, CENPV, RFTN1, RASD2, JADE2, SYNE1, ANKRD12, PCGF5, SORBS1, DGKB
Column: GBB-24-e70031-s009.xlsx-ST5-Unnamed_5

Genes (40): CD24, RELN, COL4A1, PIN4, MAP6, NCALD, RHOB, BYSL, XPR1, CDO1, RALY, PLLP, HMGCS1, GAP43, LAMP5, CHL1, NPTXR, PTN, SLC7A3, TMSB15B, ARPC3, S100B, YBX1, TRAF5, CRCP, SAT1, CDH11, NID1, HS6ST2, DCX, CXADR, MARCKSL1, MTSS1, SOX4, DPYSL3, TEX261, MPV17, SLC16A2, FABP7, JPT1
Column: GBB-24-e70031-s009.xlsx-ST5-Unnamed_6

Genes (43): CREM, KCNA4, SYT9, RCAN2, FAM217B, SNAP25, ASAP1, MYO5A, NUF2, HSP90AA1, FKBP4, IRAG2, GLO1, PLEKHB2, SH3BGRL2, PVALB, ANKRD22, TMEM196, DGKI, PAK1, RGS7, JADE2, CD74, KIN, AMD1, SDF2L1, KIF5C, ARPP19, PTTG1, SLC25A26, KCNK1, APMAP, SYT12, RPH3A, NCS1, TAGLN3, POLR3GL, BAALC, LIN7A, APOH, MAP7, RSPO3, DCLK3
Column: GBB-24-e70031-s009.xlsx-ST5-Unnamed_7

Genes (35): DDHD2, TDRD12, KL, RS1, RIPOR1, HTR1F, PGLS, PPEF1, CACNG5, ITPKB, BCL11A, FAM107A, CDA, SNRNP70, OCIAD2, LHX8, MRPL51, MGAT5B, OBSCN, VIP, SATB2, SLC25A28, SART1, FBLIM1, GNG3, DCXR, PHB1, VMA12, CACNA2D2, NOXO1, COL27A1, PRDM12, PRADC1, KCNT1, ID2
Column: GBB-24-e70031-s010.xlsx-Sheet1-Supplementary_Table_7_Significant_genes_p-adj_0_05_based_on_the_TagSeq_byCondition_comparison_considering_age_and_song_experience

Genes (32): PRAG1, KLHDC8A, ERMN, FABP3, PEA15, SNRPA, ARMC6, KCNAB1, ATPAF1, DNM1, TF, NRGN, IRX1, FTSJ1, NPM2, TOMM6, CSTB, PHLDA3, PRKCSH, NCEH1, FYB2, NTS, ETHE1, SFRP2, SMPX, NAPG, MED25, EFCAB14, SH3GL2, APOH, NWD2, PRDM8
Column: GBB-24-e70031-s010.xlsx-Sheet1-Unnamed_1

Genes (70): SCIN, MED6, LAMP5, KCNAB1, BAG5, KIAA1328, HPCAL4, C2CD4C, SV2A, ARHGEF37, NPTXR, AQP1, METTL1, DSP, NFIA, WDR19, AP3S2, LMBR1, AOAH, LBHD2, ANKRD6, PLLP, MAP2K3, DAPK3, CTSZ, TF, SIM2, PPFIBP1, PRKCD, SPATA13, SPATA7, UNC5A, TRIM66, WDR7, GPX3, CRTC1, FLNB, RPL18, SERPINF1, ATP5F1B, SPEF1, DLX1, HTATIP2, EXPH5, COG7, PROCA1, VAT1L, DTD2, FGL2, NPTX1, NOX5, DNALI1, POC5, NDUFB7, CHRM5, FGD4, UNC5C, STUM, PORCN, CPNE7, TMEM59L, FOXC2, ZIC1, RASD2, PKP2, PIH1D1, PTN, ZNF831, SEMA3E, DCAF10
Column: GBB-24-e70031-s010.xlsx-Sheet1-Unnamed_2

Genes (52): FLRT2, PSMC4, CACNG5, CRACR2B, SLC8A3, PDCD7, GNG3, PQBP1, KCNJ3, DDAH1, SCRG1, MPG, TBR1, RGS4, RPUSD1, RSPH1, OPTC, CALML4, ID2, PRMT5, KL, CRHR2, CMPK2, PTTG1, MCL1, PCDH10, ISYNA1, ST8SIA6, RHPN1, PAK1, PGP, FGB, PBDC1, RASGEF1C, PACC1, NQO2, GPD2, KCNH5, KHDC4, MLLT11, DHRS13, KIF5C, RILPL2, SRRM3, AVPR1A, HSF1, ACVR2A, DGKI, TERT, STKLD1, RPH3A, TAC1
Column: GBB-24-e70031-s010.xlsx-Sheet1-Unnamed_3

Genes (33): PYGL, XRCC2, SLC49A4, RPS19, LYRM2, SRGN, FKBP9, SLC4A1, RAPGEF5, NARS2, STK11IP, DBNDD2, DYNC2I1, TMEM35A, POC1A, NCAM2, MLPH, TMEM275, RARRES1, LHFPL5, PIGB, SLC13A4, VWA3B, CD2BP2, PPP1R17, CISH, TTR, DYNC1I2, UBB, LMO4, LARS2, TESC, RLBP1
Column: GBB-24-e70031-s010.xlsx-Sheet1-Unnamed_4

Genes (42): PTGR2, MRPL24, TMEM141, ACAD10, MKRN2OS, PNOC, PACSIN2, CHP1, AMH, NECAB1, NRTN, PGP, ACOT8, POFUT1, RFX5, TMC1, CDK5, SERTM2, ITGA10, CYTIP, DPH5, PUS1, ACP1, CHRNA1, ACOT9, AP1AR, NEBL, UXT, P2RY2, CRLF1, NLRC5, TH, ADAMTS3, CDK8, DTD2, LGR5, MGRN1, PPDPF, FKBPL, CAPS2, DENND2A, DUSP28
Column: GBB-24-e70031-s010.xlsx-Sheet1-Unnamed_5

Genes (24): GLO1, MLF1, PRTFDC1, NIM1K, KCNAB2, YIPF5, COMMD4, TTR, HSPBP1, NAXE, COPB2, COMP, CBFA2T2, ZFAND1, SLC12A1, TRIM25, DDHD2, NCSTN, BRF2, CHCHD5, NUF2, RND3, INA, STEAP1
Column: GBB-24-e70031-s010.xlsx-Sheet1-Unnamed_6

Genes (63): LAMB1, PCDH20, MSRB2, SYT13, ARFGEF3, UBN2, KIF1B, HERC2, PLAG1, PCNX1, PCF11, ATRX, TRAF3, LONRF3, RELN, ERI2, JUND, MAP3K9, SYT7, GAK, TULP4, DIPK1C, TET2, GABBR2, MYO9B, TEAD1, CHL1, ADGRV1, CDH11, DNAH10, TNRC6B, CDC42BPA, RGS20, PBDC1, THNSL1, NELL2, NELFE, RGS16, BLTP1, KMT2E, INSYN1, COL4A1, DYNC1H1, ADGRL1, CEP170B, CELF2, PPM1E, SYT16, TET1, GLS, KIF1A, CD99, VLDLR, HMBOX1, ATOSA, BCOR, NF1, MYB, ZNF236, ANKRD11, BCAT1, TMEM179, YIPF1
Column: GBB-24-e70031-s010.xlsx-Sheet1-Unnamed_7

Genes (81): LDB3, TIMP3, SPATA13, DSP, RAB8B, ANO5, ASAP3, COL6A3, LBHD2, KCNAB1, TMEM158, OLFML3, CHRM5, STUM, FOSL2, AP4S1, NPM2, NPTXR, AHNAK2, NTS, JUN, METTL1, AQP1, GCC2, EXOSC5, SLC66A3, BDH2, UNC5A, PRKCSH, PKP2, CPNE7, FABP7, ACE, SGO1, CDO1, TF, BMF, FOS, KCTD4, PIN4, IRS4, PRDM8, ERC2, NSFL1C, RPUSD3, IQCK, FOXC2, TRPM3, PRRT1, SVBP, PROCA1, LAMP5, TRIM66, RABAC1, PLN, GPX3, PTN, PEBP4, P2RY1, HENMT1, NR4A3, BAG5, TMOD2, CRCP, NHSL3, NUDT14, MBOAT2, SCNN1B, ACOD1, SV2A, TLL1, FTSJ1, ASZ1, NPTX1, NCALD, SNRNP25, NR5A2, APCDD1L, AQP4, NAPG, FAM241A
Column: GBB-24-e70031-s014.xlsx-Sheet1-Supplementary_Table_10_Significant_genes_p-adj_0_05_based_on_the_TagSeq_bySong_comparison_considering_age_and_rearing_condition

Genes (45): PIN1, LHX8, KCNH5, RILPL2, GAMT, SCRG1, NQO2, PRADC1, PTTG1, VARS1, BOLA2B, HTR1B, MCL1, PLP1, TRARG1, SNF8, PRMT5, PSMC4, MBP, NECAB1, ANKRD22, SNRNP70, RNPC3, NOXO1, RPS26, POLR3GL, CTC1, ZNHIT2, OBSCN, NDUFA7, RASL10B, NAAA, RPL10A, STARD5, CD47, PAK1, MPG, PPL, OPTC, AP4B1, CACNG5, CHCHD5, SLC35B1, GNG3, TAF9B
Column: GBB-24-e70031-s014.xlsx-Sheet1-Unnamed_1

Genes (96): ID2, CCN3, SCNN1B, MRNIP, ETNPPL, STKLD1, RHOB, COL27A1, TRIM35, PER3, ACVR2A, KCNT1, SQSTM1, OPTC, VMA22, ACTN2, MAFB, STC2, EPHA7, NSUN7, SLC25A19, ADGRG6, ABRACL, TBR1, SLC16A7, DHRS13, ACOD1, IFFO2, DIRAS2, RIT1, OCIAD2, TERT, GLUL, SLC17A9, KSR1, RAMP1, BLNK, SLC25A28, TIMM29, RSPH1, SLC15A2, GPD2, KHDC4, HERC3, CACNG5, FGF13, ADAP1, HUNK, SLC1A2, ARL6, RGS4, PARL, DSEL, TMEM242, FKBP5, KL, RHPN1, TTR, PGLS, FGB, POLD4, PSMC4, BIN2, SATB2, IARS2, SLC25A22, AHCY, SLC6A1, PHGDH, ASPNAT, SDC4, SUMF2, R3HDML, BCL11A, BORCS8, ABHD2, HTR1F, VIP, APCDD1L, MINPP1, NTNG2, CABP1, MPPED1, RPA3, GNG3, ACYP1, MGLL, PLCD1, FAM81A, CHRNA3, BTBD3, MAPK9, ST6GALNAC6, ATP2A3, RFLNA, CRHR2
Column: GBB-24-e70031-s014.xlsx-Sheet1-Unnamed_2

Genes (108): SMPDL3B, DUSP4, SHC3, MICAL3, PCBD1, HEXIM1, RNASEH1, KIAA1549L, HTR1B, PM20D2, HPCA, DTD1, ETHE1, AQP9, TSPAN2, DDR2, RHBDF1, TMEM125, UNC5C, KLHDC8A, VAT1L, FHOD3, ZNF652, CHN2, SEMA6D, LHX2, FAT3, EDIL3, MED25, SHISA5, MEGF9, RAD50, CAPRIN1, SNCG, COL4A1, RANBP1, IRX4, MAP2K3, PLCB4, TRIB2, POLR2L, DNALI1, DHRSX, AHRR, CBLN2, SWAP70, ADGRA1, CD79B, HOMER1, PDIA4, TNFAIP6, RFTN1, OTUB1, NKX2-2, ANOS1, SLC44A5, CRTC1, PDE5A, TMEM269, EFCAB14, CBLN4, PIH1D1, HS3ST2, PTPN5, NWD2, MAN1A2, GPR158, DNAJA4, GAMT, UBAC1, HSP90AB1, EPB41L1, MED6, SYT12, CCK, MARCKSL1, KCNAB1, COL5A2, IRX1, ERP29, GPR17, TOMM6, UHMK1, ARPP21, EFL1, SNRPA, CLU, ITPKA, FABP3, GUCY1A2, HSP90B1, ATP5F1B, IRX2, RRBP1, PCP4, HTATIP2, LMBR1, ENPP2, STBD1, BCAS1, PNOC, CCDC88A, ZNF521, GNAT2, CEP170, FNBP1, PREX1, KCNG1
Column: GBB-24-e70031-s014.xlsx-Sheet1-Unnamed_3

Genes (36): IL13RA1, NCSTN, METTL25, TWF1, NPM1, HDDC2, KIN, PTGR2, MED6, PERP, GLO1, SLC6A8, ALDH2, TH, SINHCAF, PLAAT1, ELOVL2, HDDC3, CHGB, MIX23, MYO1B, TIMMDC1, ACAN, STARD5, EGR1, ST8SIA6, GRPEL1, ACOT8, MRPL28, MTUS1, MRPL33, ITIH5, FOS, MTX2, TANK, KIF4A
Column: GBB-24-e70031-s014.xlsx-Sheet1-Unnamed_4

Genes (51): CERS6, HERC2, CDH2, PDE2A, PEAK1, CHL1, YTHDC1, NBEA, TMEM86A, TULP4, CASP9, ANKRD26, SPEN, AHDC1, NRXN3, GRIA2, LINGO2, COL1A2, PCNX1, MBNL3, SCYL2, AXIN2, MYCBP2, CCT7, TRPC5, CLVS2, RAPGEF5, CACNA1E, SACS, DNAI7, BCOR, PRKD3, RELN, L1CAM, ATRX, ARID5B, CD99, USH2A, NF1, AMPD3, TENM2, THSD7B, DYNC1I2, PHB1, LZTS3, BAHCC1, GAK, RNF6, RILPL2, NEGR1, TEX261
Column: GBB-24-e70031-s014.xlsx-Sheet1-Unnamed_5

Genes (41): ACSBG2, PYGL, PPM1E, JUND, DNAJC18, ADAMTS1, CEP63, NHLH2, ACSBG1, CHL1, CD74, NR4A3, BOP1, SHISA2, FOS, TMEM275, ERP29, BLVRA, HEMGN, SYT13, NF1, SLC9A9, CNTF, NSMCE1, OPRK1, NETO2, RABGEF1, IDS, GLT1D1, SIK1, CCDC180, MAL, LSM7, DELE1, BCCIP, ZNHIT2, ANKRD12, NELL2, MTIF2, ATPSCKMT, ARL13A
Column: GBB-24-e70031-s014.xlsx-Sheet1-Unnamed_6

Genes (40): PARM1, DTYMK, ENPP5, HOPX, DYNLT2, RBM7, CEP126, CRACR2A, TMOD2, CHP1, PUS1, INA, ARSK, PNOC, LDLRAD4, CDK6, KIFC1, PTGES3L, PRTFDC1, CINP, MBOAT2, DTD2, FUZ, RARA, PRODH2, SLC12A1, FAM13C, MGRN1, HSPBP1, RGMA, PIH1D1, NKAIN4, USP16, CYTIP, ARL2BP, DCAF8, CENPQ, CCDC125, ELP3, YRDC
Column: GBB-24-e70031-s014.xlsx-Sheet1-Unnamed_7

Genes (237): DAPK3, RAC3, TNC, POLR2L, ZNHIT2, DNALI1, TENT5C, EXPH5, KIF5C, LHX9, VMA22, TMEM94, ASCL3, BSN, TRMT6, MPG, CALB1, POLD4, PCBP3, CNIH3, TENM4, RIT1, PIH1D1, CXADR, TERT, CREBZF, PIN4, TRPC7, MESD, SVBP, CTSZ, ANKRD22, TRPV1, PM20D2, PSMF1, RAD50, SLC25A22, TOMM6, GALNS, SNRNP70, MED25, HSF1, FNBP1, LBHD2, CSTB, KL, CRCP, HENMT1, KCNQ4, NR0B1, PRKCSH, NOX5, ANAPC15, ALMS1, PNPLA8, NPM2, ETV1, PTTG1, PROCA1, PPP1R9A, PRRT1, RPS6KL1, ATP5F1B, B2M, PRADC1, RPUSD3, STK35, CES2, RNASEH1, ASAP3, CHODL, NWD2, DNAAF10, FBLIM1, GPR17, COL27A1, ATXN7L1, SLX4, CRTC1, GNG3, HAX1, LRRC45, CDK5, FAM241A, IQCK, DELE1, LIMK2, RELT, BLNK, ID2, RPL18, OBSCN, HTR1F, PRDM8, SLC25A28, LHX2, IRX1, TF, MRPS33, IRS4, KLHDC8A, XAB2, DACH2, MIEN1, BICD1, CDH11, UNC5A, PCTP, ACTN2, STUM, OPTC, LSAMP, KCNT1, TMEM269, FYB2, RAP1GAP, ATPAF1, SV2A, TBR1, ATP5MJ, CFAP44, MGAT5B, UNC5C, AQP9, OCIAD2, LHX8, TIMP3, STIM2, MAP2K3, PROX1, MRNIP, CRHR2, DGKI, ZNF652, TRIM66, DYNC1I1, RPA3, CHRM3, SLC8A3, BAG5, PDE8B, BMF, KHDC4, SPATA7, METTL1, DHCR7, FABP3, ACVR2A, SLC15A2, TDRD3, SMPDL3B, SNRPA, TLL1, NR5A2, AHI1, GNAT2, PYROXD1, HMCN2, SPTLC2, DDR2, STKLD1, PITPNC1, CHKB, CHN2, APMAP, GPD2, FAM107A, ZBTB42, SNCG, LMBR1, SEC22A, FKBP3, TRIM8, RILPL2, PALM, RFLNA, CEP170, ITPKB, NAV2, CFAP58, VMA12, COL5A2, DDHD2, HACD2, PSMC4, TCF3, PTN, C2CD4C, KCNJ3, EOMES, CPNE7, GSC2, CHCHD5, DHRS13, PAK1IP1, HMGXB4, SPSB1, FAM174B, TRIB2, NPTXR, PMPCA, PORCN, CD79B, FGB, MRPL51, EPHA2, GPR158, PGAP2, AP4S1, DSCAML1, CRYZ, SH3RF2, FTSJ1, NTS, UNC119, COPS7A, WDR89, PDGFRL, CACNG5, RGS4, AURKAIP1, SMARCA2, SCFD2, TRARG1, GPX3, DNM1, CABP1, ASZ1, RIPOR1, GCC2, VIP, KCNAB1, AQP1, ETHE1, CXCL14, RAB11FIP4, MICAL3
Column: GBB-24-e70031-s016.xlsx-Sheet1-Supplementary_Table_12_Significant_genes_p-adj_0_05_based_on_interaction_statistics_of_the_TagSeq_bySong_comparison

Genes (338): PXDC1, BPHL, CHMP4C, ITPR3, CELF2, FZD3, SLC35C1, TMEM130, OMP, MTCL1, AMH, DYNC1I2, PIGB, PDGFD, BLVRA, TMEM86A, ATRX, DOHH, PPM1E, ADCYAP1R1, GABBR2, CEP170B, SCP2, FKBPL, YIPF5, RELN, TMEM215, TESC, SERTM2, NKAIN4, FAM53A, METTL5, ZNF462, MIX23, SPG11, ENTPD6, PLA2G6, FAM151B, CCDC138, EBI3, ATG5, INA, PCNT, DNAI7, MRPL39, TMEM43, OPRK1, DNAH10, ATN1, EREG, GLT8D2, DNAJC25, PLAG1, SCRN3, SERPINB5, METTL25, PTPRN2, HMGXB4, SLC5A11, HERC1, TAF1, TMX2, FOXK1, HERC2, PRAM1, P2RY8, ENTPD5, RAB39B, ORMDL1, COL4A1, NELL2, EFNB2, RBM7, CYTIP, POLE3, CCDC180, PHIP, NUDT14, ANKRD12, ENAH, SURF6, AHDC1, TIMM13, SPEN, WDFY3, SLC25A5, RGS16, PPIL3, YTHDC1, UBE3C, LUC7L, HMBOX1, SNRNP27, MYOM1, FIGNL1, PARM1, TOMM5, CEP63, HEMGN, BPTF, CCNY, NPM1, BRF2, KIF1B, SLC6A8, AP1AR, DELE1, TMSB15B, CD99, BAG6, COG7, PAK1IP1, KRAS, ERCC1, UBR2, CHP1, ANKRD16, BMPR2, AMPD3, RNF182, ANKRD11, CRABP2, PCF11, TENM2, ENKUR, MED6, CHRNA4, MGRN1, ZHX1, AFF2, CACNA1E, LTA4H, ARL2BP, TRAF3, YRDC, CHL1, PRTFDC1, MMP16, RAPGEF5, ANK2, KIF24, MBOAT2, THNSL1, TEX14, CRYBB3, MIGA1, MKRN2OS, KCNAB2, MAP2, ECPAS, VLDLR, TNRC6B, SPA17, MBNL3, PBDC1, ARL13A, CCDC28A, ACAD10, ANKRD26, CRACR2A, COPB2, TEDC1, HDDC3, ZBTB42, ATR, CNIH1, DUSP28, SLC49A3, PCDH12, CHRNA1, PYGL, ENPP4, MYO1B, LSM14B, BOP1, KIAA1614, FOXJ1, SLC16A2, MRPL17, TRAK1, XKRX, PTGES3L, PTGR2, P2RY2, PCNX1, EGLN3, E2F7, RETSAT, TCF20, RGS2, ACOT8, SLIT3, PCDH20, CNOT7, SYT16, RAX, SPATA22, LAMB1, MYOCD, IL13RA1, INSR, MTUS1, TTK, GPD1L, ZMIZ1, ELP3, MKS1, SH3BP5L, B3GALT5, GALNT9, TACC3, VAT1, PLAAT1, RPL10A, HNRNPC, JUND, GALE, MLPH, ATP5MC3, PUS1, STON2, GRIA2, IGSF9B, RFX5, CXXC5, NAA30, KMT2E, PYCR1, POLD4, RNF6, MAP4K4, SLC12A1, ATPSCKMT, WNK1, METTL14, ICAM5, CCT7, TNRC6C, FMC1, TTC27, GAK, TRPC5, ANXA6, DIAPH2, TIMMDC1, DNAAF10, NTMT2, GLO1, CCDC125, STK11IP, DYNC2H1, SLC37A1, STARD9, MAIP1, CBFA2T2, PPDPF, PERP, CNTN5, RHOU, SH3KBP1, TMEM275, IGFN1, SKP1, ELP2, GPR179, BCOR, IKZF2, ATG10, ZMAT4, PIH1D1, XRCC2, TMEM141, FUZ, VWA5B2, N4BP2L2, CDC42BPA, FAM78A, DTD2, ARNT, MYLK, PDXDC1, CTPS2, MYO9B, HSPBP1, UXT, GATAD1, FANCM, TIMM17A, RGS7BP, DNAJC18, VWA3B, BAZ1A, SLC35A1, EIF4E1B, ARHGAP10, AKAP9, ABLIM1, TXNDC5, CLVS2, L1CAM, LSM8, THSD7B, KIN, FKBP9, COXFA4, SIX3, TULP4, AGO3, RABGEF1, GRPEL1, SLC49A4, SPTAN1, NUBP2, LIG4, ATP7B, ITGB8, BLTP1, RUNX2, EPAS1, CDH11, KTN1, HIPK1, NF1, CHRNB4, PTRHD1, TMEM216, DENND6A, ADGRV1, CADM2, PACSIN2, CDHR2, IL2RB, FKBP10, AMER1, CENPQ, MAP1B, BCAT1, GET4
Column: GBB-24-e70031-s016.xlsx-Sheet1-Unnamed_1

Paper: PMC12332422
